Source: Rummagene, which extracts columns of genes from supplementary tables. Genes are given as human symbols even where the study used another organism, and not in the table's order.

Genes (29): HTR1E CALCRL HTR3B CRCP S1PR1 HTR1B HTR7 HTR1A ADRA1B PTGS2 HTR1D HTR1F HTR2B ADRA2C RAMP3 PTPN6 HTR2A IAPP RAMP1 GPR19 ADRA2A ADM2 ADM ADRA1D VIM HTR2C HTR5A CALCA GINM1
Column: 10194_2025_2179_MOESM3_ESM.xlsx-S7-Table_S7_The_results_of_the_PPI_network_analysis_between_candidate_genes_and_migraine

Genes (31): S1PR1 VIM HTR1E HTR2A PTGS1 CALCRL RAMP1 GPR19 ADM2 HTR1A CALCB FGFRL1 ADRA1B HTR5A HTR1F ADRA2A HTR1D HTR7 IAPP ADRA1A ADM HTR2C PRDM11 RAMP3 CALCA CRCP HTR2B HTR3B MPIG6B HTR1B ADRA1D
Column: 10194_2025_2179_MOESM3_ESM.xlsx-S7-Unnamed_1

Paper: PMC12613605
